Paper: PMC8496038
Source: Rummagene, which extracts columns of genes from supplementary tables. Genes are given as human symbols even where the study used another organism, and not in the table's order.

Column: 13059_2021_2503_MOESM4_ESM.xlsx-CIS-BP_IDs-hgnc_symbol
Caption: used 1270 human TF motifs obtained from CIS-BP [33] and HumanTFs [20] (Additional file **4**)  Additional file 4 : Table S3. CisBP IDs and gene names for motifs used in LR Model
Genes (1019): AIRE, ALX1, ALX3, ALX4, ANHX, AR, ARGFX, ARID3A, ARID3B, ARID5A, ARID5B, ARNT, ARNT2, ARX, ASCL1, ASCL2, ATF1, ATF2, ATF3, ATF4, ATF5, ATF6, ATF6B, ATF7, ATOH1, ATOH7, BACH1, BACH2, BARHL1, BARHL2, BARX1, BARX2, BATF, BATF3, BBX, BCL11A, BCL11B, BCL6, BCL6B, BHLHA15, BHLHE22, BHLHE23, BHLHE40, BHLHE41, BMAL1, BPTF, BSX, CDC5L, CDX1, CDX2, CDX4, CEBPA, CEBPB, CEBPD, CEBPE, CEBPG, CEBPZ, CENPB, CIC, CLEC5A, CLOCK, CPEB1, CREB1, CREB3, CREB3L1, CREB3L2, CREB3L4, CREB5, CREBZF, CREM, CRX, CTCF, CTCFL, CUX1, CUX2, CXXC1, CXXC5, DBP, DBX1, DBX2, DDIT3, DLX1, DLX2, DLX3, DLX4, DLX5, DLX6, DMBX1, DMRT1, DMRT2, DMRT3, DMRTA1, DMRTA2, DMRTC2, DNMT1, DPF1, DPRX, DRGX, DUX4, DUXA, E2F1, E2F2, E2F3, E2F4, E2F5, E2F6, E2F7, E2F8, EBF1, EGR1, EGR2, EGR3, EGR4, EHF, ELF1, ELF2, ELF3, ELF4, ELF5, ELK1, ELK3, ELK4, EMX1, EMX2, EN1, EN2, EOMES, ERF, ERG, ESR1, ESRRA, ESRRB, ESRRG, ESX1, ETS1, ETS2, ETV1, ETV2, ETV3, ETV4, ETV5, ETV6, ETV7, EVX1, EVX2, FERD3L, FEV, FEZF1, FIGLA, FLI1, FOS, FOSB, FOSL1, FOSL2, FOXA1, FOXA2, FOXA3, FOXB1, FOXC1, FOXC2, FOXD2, FOXD3, FOXE1, FOXG1, FOXH1, FOXI1, FOXJ1, FOXJ2, FOXJ3, FOXK1, FOXL1, FOXL2, FOXM1, FOXN2, FOXN3, FOXO1, FOXO3, FOXO4, FOXO6, FOXP1, FOXP2, FOXP3, FOXQ1, FOXR1, FOXR2, GABPA, GATA1, GATA2, GATA3, GATA4, GATA5, GATA6, GBX1, GBX2, GCM1, GCM2, GFI1, GFI1B, GLI2, GLI3, GLI4, GLIS1, GLIS2, GLIS3, GMEB1, GMEB2, GRHL1, GRHL2, GSC, GSC2, GSX1, GSX2, GTF3A, HAND1, HAND2, HBP1, HDX, HES1, HES2, HES5, HES6, HES7, HESX1, HEY1, HEY2, HIC1, HIC2, HLF, HMBOX1, HMG20B, HMGA1, HMGA2, HMX1, HMX2, HMX3, HNF1A, HNF1B, HNF4A, HOMEZ, HOXA1, HOXA10, HOXA11, HOXA13, HOXA2, HOXA3, HOXA4, HOXA5, HOXA6, HOXA7, HOXB1, HOXB13, HOXB2, HOXB3, HOXB4, HOXB5, HOXB6, HOXB7, HOXB8, HOXB9, HOXC10, HOXC11, HOXC12, HOXC13, HOXC4, HOXC5, HOXC6, HOXC8, HOXC9, HOXD1, HOXD10, HOXD11, HOXD12, HOXD13, HOXD3, HOXD4, HOXD8, HOXD9, HSF1, HSF2, HSF4, HSF5, HSFY1, HSFY2, IKZF1, IKZF3, INSM1, IRF1, IRF2, IRF3, IRF4, IRF5, IRF6, IRF7, IRF8, IRF9, IRX1, IRX2, IRX3, IRX4, IRX5, ISL1, ISL2, ISX, JDP2, JUN, JUNB, JUND, KDM2B, KLF1, KLF10, KLF11, KLF12, KLF13, KLF14, KLF15, KLF16, KLF17, KLF2, KLF3, KLF4, KLF5, KLF6, KLF7, KLF8, KLF9, KMT2A, LBX1, LBX2, LCORL, LEF1, LHX1, LHX2, LHX3, LHX4, LHX5, LHX6, LHX8, LHX9, LMX1A, LMX1B, MAF, MAFA, MAFB, MAFF, MAFG, MAFK, MAX, MAZ, MBD2, MBNL2, MECOM, MECP2, MEF2A, MEF2B, MEF2C, MEF2D, MEIS1, MEIS2, MEIS3, MEOX1, MEOX2, MESP1, MESP2, MGA, MITF, MIXL1, MLX, MLXIP, MLXIPL, MNT, MNX1, MSANTD3, MSC, MSGN1, MSX1, MSX2, MTF1, MXI1, MYBL1, MYBL2, MYC, MYCN, MYF6, MYNN, MYOD1, MYOG, MZF1, NANOG, NEUROD1, NEUROD2, NEUROG1, NEUROG2, NFAT5, NFATC1, NFATC2, NFATC3, NFATC4, NFE2, NFIA, NFIB, NFIC, NFIL3, NFIX, NFKB1, NFKB2, NFYB, NFYC, NHLH1, NHLH2, NKX1-1, NKX1-2, NKX2-1, NKX2-2, NKX2-3, NKX2-4, NKX2-5, NKX2-6, NKX2-8, NKX3-1, NKX3-2, NKX6-1, NKX6-2, NKX6-3, NOBOX, NOTO, NPAS2, NR0B1, NR1D1, NR1D2, NR1H2, NR1H4, NR1I2, NR1I3, NR2C1, NR2C2, NR2E1, NR2E3, NR2F1, NR2F2, NR2F6, NR3C1, NR3C2, NR4A1, NR4A2, NR4A3, NR5A1, NR5A2, NR6A1, NRF1, NRL, OLIG1, OLIG2, OLIG3, ONECUT1, ONECUT2, ONECUT3, OSR1, OSR2, OTP, OTX1, OTX2, OVOL1, OVOL2, PATZ1, PAX1, PAX2, PAX3, PAX4, PAX5, PAX6, PAX7, PAX8, PAX9, PBX1, PBX2, PBX3, PBX4, PDX1, PGR, PHOX2A, PHOX2B, PITX1, PITX2, PITX3, PKNOX1, PKNOX2, PLAG1, PLAGL2, POU1F1, POU2F1, POU2F2, POU2F3, POU3F1, POU3F2, POU3F3, POU3F4, POU4F1, POU4F2, POU4F3, POU5F1, POU5F1B, POU6F1, POU6F2, PPARA, PPARD, PPARG, PRDM1, PRDM14, PRDM4, PRDM6, PRDM9, PROP1, PRRX1, PRRX2, PTF1A, PURA, RARA, RARB, RARG, RAX, RAX2, RBAK, REL, RELB, REST, RFX1, RFX2, RFX3, RFX4, RFX5, RFX7, RHOXF1, RHOXF2, RORA, RORB, RORC, RREB1, RUNX2, RUNX3, RXRA, RXRB, RXRG, SCRT1, SCRT2, SEBOX, SHOX, SHOX2, SIX1, SIX2, SIX3, SIX4, SIX5, SIX6, SKOR1, SKOR2, SMAD1, SMAD3, SMAD4, SMAD5, SNAI1, SNAI2, SNAI3, SOHLH2, SOX1, SOX10, SOX11, SOX12, SOX13, SOX14, SOX15, SOX17, SOX18, SOX2, SOX21, SOX3, SOX30, SOX4, SOX5, SOX6, SOX7, SOX8, SOX9, SP1, SP2, SP3, SP4, SP8, SP9, SPDEF, SPI1, SPIB, SPIC, SPZ1, SREBF1, SREBF2, SRF, SRY, STAT1, STAT2, STAT3, STAT4, STAT6, TBR1, TBX1, TBX15, TBX18, TBX19, TBX2, TBX20, TBX21, TBX3, TBX4, TBX5, TBX6, TBXT, TCF12, TCF21, TCF3, TCF4, TCF7, TCF7L1, TCF7L2, TCFL5, TEAD1, TEAD2, TEAD3, TEAD4, TEF, TERF2, TET1, TFAP2A, TFAP2B, TFAP2C, TFAP2E, TFAP4, TFCP2, TFCP2L1, TFE3, TFEB, TFEC, TGIF1, TGIF2, TGIF2LX, TGIF2LY, THRA, THRB, TIGD1, TLX1, TLX2, TLX3, TP53, TP63, TP73, TWIST2, UBP1, UNCX, USF1, USF2, VAX1, VAX2, VDR, VENTX, VEZF1, VSX1, VSX2, WT1, XBP1, XPA, YY1, YY2, ZBED1, ZBTB1, ZBTB12, ZBTB14, ZBTB18, ZBTB2, ZBTB20, ZBTB22, ZBTB26, ZBTB3, ZBTB32, ZBTB33, ZBTB37, ZBTB4, ZBTB42, ZBTB43, ZBTB44, ZBTB45, ZBTB48, ZBTB49, ZBTB6, ZBTB7A, ZBTB7B, ZBTB7C, ZEB1, ZFHX2, ZFHX3, ZFP1, ZFP14, ZFP28, ZFP3, ZFP41, ZFP42, ZFP57, ZFP64, ZFP69, ZFP69B, ZFP82, ZFP90, ZFX, ZHX1, ZIC1, ZIC2, ZIC3, ZIC4, ZIC5, ZIK1, ZIM2, ZIM3, ZKSCAN1, ZKSCAN2, ZKSCAN3, ZKSCAN5, ZKSCAN7, ZNF10, ZNF100, ZNF101, ZNF114, ZNF12, ZNF121, ZNF124, ZNF132, ZNF133, ZNF134, ZNF135, ZNF136, ZNF140, ZNF141, ZNF143, ZNF146, ZNF154, ZNF157, ZNF16, ZNF169, ZNF17, ZNF174, ZNF175, ZNF177, ZNF18, ZNF180, ZNF181, ZNF182, ZNF184, ZNF189, ZNF19, ZNF197, ZNF2, ZNF200, ZNF202, ZNF205, ZNF211, ZNF212, ZNF213, ZNF214, ZNF22, ZNF222, ZNF223, ZNF224, ZNF225, ZNF23, ZNF232, ZNF235, ZNF248, ZNF25, ZNF250, ZNF254, ZNF257, ZNF26, ZNF260, ZNF263, ZNF264, ZNF266, ZNF267, ZNF273, ZNF274, ZNF276, ZNF28, ZNF280A, ZNF281, ZNF282, ZNF283, ZNF284, ZNF285, ZNF287, ZNF296, ZNF3, ZNF30, ZNF300, ZNF302, ZNF304, ZNF311, ZNF317, ZNF32, ZNF320, ZNF322, ZNF324, ZNF324B, ZNF329, ZNF331, ZNF333, ZNF334, ZNF337, ZNF33A, ZNF33B, ZNF34, ZNF341, ZNF343, ZNF345, ZNF35, ZNF350, ZNF354A, ZNF354B, ZNF354C, ZNF37A, ZNF382, ZNF383, ZNF384, ZNF385D, ZNF394, ZNF396, ZNF398, ZNF41, ZNF410, ZNF415, ZNF416, ZNF417, ZNF418, ZNF419, ZNF425, ZNF429, ZNF430, ZNF431, ZNF432, ZNF433, ZNF436, ZNF439, ZNF44, ZNF440, ZNF441, ZNF442, ZNF443, ZNF444, ZNF445, ZNF449, ZNF45, ZNF454, ZNF460, ZNF467, ZNF468, ZNF479, ZNF480, ZNF483, ZNF484, ZNF485, ZNF486, ZNF487, ZNF490, ZNF492, ZNF496, ZNF501, ZNF502, ZNF506, ZNF513, ZNF519, ZNF524, ZNF525, ZNF527, ZNF528, ZNF529, ZNF530, ZNF534, ZNF540, ZNF543, ZNF547, ZNF548, ZNF549, ZNF550, ZNF552, ZNF554, ZNF555, ZNF557, ZNF558, ZNF561, ZNF562, ZNF563, ZNF564, ZNF565, ZNF566, ZNF567, ZNF570, ZNF571, ZNF573, ZNF574, ZNF580, ZNF582, ZNF584, ZNF585A, ZNF586, ZNF587, ZNF594, ZNF596, ZNF597, ZNF605, ZNF610, ZNF611, ZNF613, ZNF614, ZNF615, ZNF616, ZNF619, ZNF620, ZNF621, ZNF626, ZNF627, ZNF641, ZNF649, ZNF653, ZNF655, ZNF660, ZNF662, ZNF667, ZNF669, ZNF671, ZNF674, ZNF675, ZNF677, ZNF680, ZNF681, ZNF682, ZNF684, ZNF69, ZNF692, ZNF695, ZNF7, ZNF701, ZNF704, ZNF705G, ZNF707, ZNF708, ZNF71, ZNF711, ZNF713, ZNF714, ZNF716, ZNF730, ZNF736, ZNF737, ZNF74, ZNF740, ZNF749, ZNF75A, ZNF75D, ZNF76, ZNF764, ZNF765, ZNF766, ZNF768, ZNF77, ZNF770, ZNF771, ZNF774, ZNF776, ZNF777, ZNF778, ZNF780A, ZNF782, ZNF783, ZNF784, ZNF785, ZNF786, ZNF787, ZNF789, ZNF79, ZNF790, ZNF791, ZNF792, ZNF793, ZNF799, ZNF8, ZNF805, ZNF808, ZNF81, ZNF816, ZNF821, ZNF823, ZNF84, ZNF846, ZNF85, ZNF860, ZNF875, ZNF879, ZNF880, ZNF891, ZNF90, ZNF93, ZNF98, ZSCAN1, ZSCAN10, ZSCAN16, ZSCAN22, ZSCAN23, ZSCAN29, ZSCAN30, ZSCAN31, ZSCAN4, ZSCAN5A, ZSCAN5C, ZSCAN9, ZZZ3
